Paper: PMC13595688
Gene lists read by software from the paper's tables and supplementary files (Rummagene). Names were converted to human gene symbols, whatever the organism studied; row order is not kept.

Column: Table2.docx-0-Groups
Genes (8): C6orf47, GPANK1, WHR1, MSH5, PRB3, PPT2, BAG6, CLIC1
